Source: Rummagene, which extracts columns of genes from supplementary tables. Genes are given as human symbols even where the study used another organism, and not in the table's order.

Genes (9): AFP, ALDH3A1, BMP7, CEACAM7, CT55, GAGE2A, LGALS14, MAGEA10, XAGE2
Column: mmc1.pdf-2-Unnamed_1; mmc4.pdf-24-Unnamed_1

Genes (21): CHRM1, CHRM2, CHRM3, CHRM4, CHRM5, CHRNA1, CHRNA10, CHRNA2, CHRNA3, CHRNA4, CHRNA5, CHRNA6, CHRNA7, CHRNA9, CHRNB1, CHRNB2, CHRNB3, CHRNB4, CHRND, CHRNE, CHRNG
Column: mmc1.pdf-8-Unnamed_0; mmc4.pdf-30-Unnamed_0

Genes (34): ADRA1A, ADRA1B, ADRA1D, ADRA2A, ADRA2B, ADRA2C, ADRB1, ADRB2, ADRB3, ALB, APOB, CDH1, CHRM1, CHRM2, CHRM3, CHRM4, CHRM5, CHRNA1, CHRNA10, CHRNA2, CHRNA3, CHRNA4, CHRNA5, CHRNA6, CHRNA7, CHRNA9, CHRNB1, CHRNB2, CHRNB3, CHRNB4, CHRND, CHRNE, CHRNG, SERPINA1
Column: mmc2.docx-4-Name

Genes (9): AFP, BMP7, CEACAM7, CT55, GAGE2A, LGALS14, MAGEA10, MAGEA4, XAGE2
Column: mmc4.pdf-9-Cholinergic

Paper: PMC11663970
